Paper: PMC8893288
Gene lists read by software from the paper's tables and supplementary files (Rummagene). Names were converted to human gene symbols, whatever the organism studied; row order is not kept.

Column: hs9-6-e690-s001.xlsx-Sheet1-Hugo_Symbol; hs9-6-e690-s001.xlsx-Sheet1-SYMBOL
Genes (102): ATP13A2 SLC6A5 CCT8L2 HNRNPH1 ZNF648 COMTD1 GBP2 USP17L22 EHBP1L1 SPEF2 CENPB SYTL5 SUN2 PCGF3 BLOC1S5 SLX4 CPLANE1 GRM2 TMPRSS15 OR5AS1 DHCR24 CD109 ZFY CHSY3 FTSJ3 CRYBG3 CCDC18 GPR32 OR2A2 MAP4K1 PCARE DYNC2I1 IQGAP1 FXYD4 TRPS1 LRRC74A ATP9B MRGPRF TAB2 KCNJ5 OBSL1 EIF1AD PRDM5 UBTD1 JAG1 EXOC3L2 NHSL1 COPG1 CILP2 C4orf50 ADAT3 ACTL9 OR2Z1 TBKBP1 OLFML2B SPTBN4 KIAA0930 SETD1B SRPK1 HNRNPUL2 IL10RA PCDHGB2 RYR2 ADAM12 FBXO28 ARID1A MTCL1 BAIAP2L1 ARK2C SEMA3E THBS1 HAUS7 TIGD3 RGS12 ZNF506 PAH UGT3A2 HLX CNTNAP4 CBX6 SETD1A S100A5 ACCSL PCSK4 ZNF831 MYH10 THBD NOTCH2 L1CAM LPL TRIM66 MTNR1B ZNF689 EBF4 ZAR1 PTPRH FAM186A WDR37 VWDE PAWR HECTD1 PSME4

Column: hs9-6-e690-s001.xlsx-Sheet1-Gene
Genes (100): ADAM12 ARID1A SPTBN4 OR2Z1 CPLANE1 SYTL5 GPR32 HNRNPUL2 PCGF3 UGT3A2 PAWR OLFML2B CCT8L2 IQGAP1 BAIAP2L1 SETD1A LPL S100A5 PAH SPEF2 PRDM5 USP17L22 GBP2 SUN2 ADAT3 TMPRSS15 MTNR1B ZFY CILP2 FTSJ3 KIAA0930 MAP4K1 THBD BLOC1S5 ARK2C TRIM66 TAB2 SEMA3E GRM2 OR5AS1 MTCL1 TBKBP1 PCSK4 HLX EBF4 RGS12 THBS1 PCDHGB2 SLX4 PSME4 CENPB PTPRH ZNF831 ACTL9 C4orf50 KCNJ5 CNTNAP4 MRGPRF JAG1 HNRNPH1 ZNF689 OBSL1 HECTD1 FBXO28 ATP13A2 DHCR24 DYNC2I1 FXYD4 LRRC74A CHSY3 COPG1 ATP9B EIF1AD NHSL1 VWDE MYH10 L1CAM TRPS1 CBX6 PCARE ZNF648 TIGD3 IL10RA EHBP1L1 WDR37 ZNF506 ACCSL FAM186A CCDC18 HAUS7 COMTD1 CD109 OR2A2 ZAR1 NOTCH2 SLC6A5 SETD1B SRPK1 UBTD1 RYR2
